Gene lists read by software from the paper's tables and supplementary files (Rummagene). Names were converted to human gene symbols, whatever the organism studied; row order is not kept.

Genes (86): HECW2, DDX3X, SBDS, MTHFR, ADGRG1, TUBB2B, GATAD2B, KCNB1, GALC, SLC25A13, TSC1, TSEN54, SATB2, WDR45, NAA10, TUBB2A, NSMF, SCN2A, GDI1, DEAF1, KANSL1, PIK3R2, KCNC3, MAN2B1, PHIP, CTCF, KCND3, PRRT2, ARID1B, BRCA1, ASXL3, SCN8A, SOX5, SCO2, WNT10B, NPRL3, SMAD4, CHD7, NFIX, NBEA, MYBPC3, APOB, GRIN2A, ANKRD11, MEF2C, KDM5C, CLCN4, CHD2, CREBBP, USP9X, SGSH, AUTS2, MED13L, FLNA, POMGNT1, CUL4B, CLN3, KMT2A, PHF6, WWOX, KMT2D, STXBP1, CHD3, SCN1A, WFS1, NEXMIF, GNB1, DEPDC5, SMPD1, ALG13, GAA, NFIB, SYNGAP1, DYNC1H1, IVD, ATP7A, ASXL1, CDKL5, ABCD1, KCNQ2, PRMT7, SLC2A1, CACNA1A, FOXP1, MECP2, FGF8
Column: 41431_2021_981_MOESM3_ESM.xlsx-variants-Genes
Caption: does not sufficiently explain the observed severity (Ind076; for further details see Supplementary File **S3**)  Supplementary File S3

Genes (5): NBEA, TUBB2B, NPRL3, SCN1A, DYNC1H1
Column: 41431_2021_Article_981.nxml--Gene
Caption: Moreover, our study demonstrates the importance of reanalyzing and reevaluating exome data (compare Table **1**)  Information of the five individuals with “hot VUS” variants after reevaluationTUBB2BNPRL3DYNC1H1SCN1ANBEA

Paper: PMC8738730
